Paper: PMC4077742
Source: Rummagene, which extracts columns of genes from supplementary tables. Genes are given as human symbols even where the study used another organism, and not in the table's order.

Column: pone.0101261.s004.xls-Sheet1-Unnamed_2
Caption: were more highly expressed in ADFB than in the adipose tissue of adult cattle (**Table S1**)  Genes commonly and highly expressed in the four adipose tissues. (XLS)  Click here for additional data file
Genes (67): ACTB, ACTG1, ALDOA, ANXA1, ANXA2, APOE, B2M, CFL1, CLU, COL3A1, CST3, EEF1A1, EEF2, FABP4, FAU, FTH1, FTL, GSN, HSPB1, LGALS1, MGP, MYL6, PFN1, PPDPF, PPIA, RPL10, RPL10A, RPL12, RPL14, RPL17, RPL18, RPL19, RPL24, RPL27, RPL29, RPL3, RPL31, RPL35, RPL39, RPL4, RPL7, RPLP0, RPS11, RPS13, RPS16, RPS20, RPS25, RPS26, RPS27A, RPS29, RPS3, RPS3A, RPS5, RPS6, RPS8, RPS9, RPSA, S100A10, S100A11, SLC25A6, SPARC, TMSB10, TMSB4X, TPT1, UBB, UBC, VIM
